Paper: PMC9937894
Source: Rummagene, which extracts columns of genes from supplementary tables. Genes are given as human symbols even where the study used another organism, and not in the table's order.

Column: JCLA-37-e24825.nxml--Genes
Caption: Total RNAs were extracted by Trizol reagents (**1**)  Primers used in quantitative reverse transcription polymerase chain reaction for related genesEIF3DRUVBL1EIF3BHSPD1RAD54LNTMT1GAPDH
Genes (7): RAD54L, GAPDH, NTMT1, EIF3B, RUVBL1, HSPD1, EIF3D
